Gene lists read by software from the paper's tables and supplementary files (Rummagene). Names were converted to human gene symbols, whatever the organism studied; row order is not kept.

Genes (5): IFNAR2 LY9 PDGFB PSMA4 SERPINE2
Column: 41598_2024_Article_58457.nxml-Table_1-Genes; 41598_2024_58457_MOESM1_ESM.docx-1-Gene; 41598_2024_58457_MOESM1_ESM.docx-2-Gene; 41598_2024_58457_MOESM1_ESM.docx-3-Exposure; 41598_2024_58457_MOESM1_ESM.docx-4-Gene; and 1 more

Paper: PMC11009318
